Gene lists read by software from the paper's tables and supplementary files (Rummagene). Names were converted to human gene symbols, whatever the organism studied; row order is not kept.

Genes (139): ACLY, ADGRL2, AKAP17A, ANKRD27, ANLN, APOC3, ARL10, ARL6IP5, ASDURF, ATG3, AURKB, BCL7A, BSPRY, CCNL2, CDK1, CDK13, CHTF18, CLEC2B, COMMD5, COX19, DBI, DEGS2, DHRS7, DHX36, EBP, EHMT1, EMC3, EMC8, EXOSC5, FDFT1, FGFBP1, FTH1, GMPPB, GPAT3, GPAT4, GRWD1, GTF2B, GTF2H1, GTF3C2, H1-0, H1-2, H1-3, H2AX, H2AZ1, HEPHL1, HMGB3, HMGCR, IFI27, IGFL3, IL1RAP, ITGB8, KGD4, KRT74, LAMB1, LAMB3, LCN2, LSM12, LY6D, MAPKAPK3, MED27, MEPCE, MGAT2, MGST2, MPC2, MPST, MPZL2, MSMO1, MX1, NAXE, NCK1, NFIC, NUSAP1, OAS1, PALMD, PANX1, PARL, PBK, PCSK1N, PINX1, PLBD1, PMF1, POLE3, POLE4, PPP2CB, PPP4R3B, PRAF2, PRB3, PRSS27, PTPN18, PTPN2, QTRT1, RANBP3, RARRES1, RCC1L, RFXAP, RHBDD1, RIMOC1, RMI2, RMND5A, RPA2, RSPRY1, RXRB, S1PR5, SCLY, SCN4B, SELENOT, SERPINB3, SERPINB4, SHB, SIPA1L1, SLC44A2, SLC7A1, SORT1, SOX15, STARD3NL, STMN1, TACC3, TAF4, TCEAL3, TDRKH, TEAD3, TERF1, TERF2, TGM1, TMA7B, TMEM134, TMEM86A, TP53I11, TPRG1L, TRAPPC6B, TRIM21, TXNRD1, UBE2R2, UPP1, WFDC5, YRDC, ZBTB21, ZDHHC18, ZNF609
Column: 13062_2024_540_MOESM1_ESM.xlsx-Suppl_Table_1-Suppl_Table_1_list_of_proteins_UP_or_DOWN_regulated_among_the_comparison_between_early_VS_late_passages

Genes (144): AASDHPPT, ABAT, ACTA2, ADPRS, ANAPC16, ANKRD22, ANP32E, ANXA6, ANXA8L1, ARL6IP1, ATP6V1D, C1D, C1orf21, C8orf33, CD58, CES2, CIAO1, CLDND1, CMTM4, COPRS, COX7A2, COXFA4L2, CRNN, CTSC, DCTN6, DERA, DERL1, DLGAP4, DRG2, EFNB2, EIF4E2, ENO2, EPGN, FGD4, FKBP1A, FXYD3, GALK1, GET1, GLA, GLRX, GLRX5, GOLT1B, GPNMB, GPRC5A, GSTM3, HBB, HIGD1A, HIGD2A, HINT2, HNRNPH2, HSD11B1, HSDL1, HSPB1, ID1, IGFBP2, IGFL1, IGFL2, IRF2BP2, ITIH2, KPRP, KRTCAP2, KRTDAP, KXD1, LAMTOR4, LDAF1, LGALS1, LORICRIN, MAFF, MALSU1, MAPK1IP1L, MGST1, MMP2, MRPL32, MSLN, MT-ATP8, MT1X, NAP1L1, NCK2, NDRG2, NDUFA11, NDUFB4, NDUFC1, NFKBIE, NIPSNAP1, NXT2, P2RX4, PAOX, PCOLCE, PCYT2, PITPNA, PLA2G15, PLCXD2, PLP2, POFUT2, POLR1D, POLR2D, POMGNT1, PPFIBP2, PPIC, PRODH, PRR9, PSENEN, PTGS1, RAB6D, RABAC1, RASA1, RCN3, RGPD2, RNASEH1, RNASET2, RNF114, RPL19, RPP30, RPS17, RTN3, SDHC, SLC25A5, SLC35A2, SLC35F2, SLC39A9, SLURP2, SMIM5, SMNDC1, SPARC, SPRR2F, SPRR3, ST7, TAX1BP3, TFPI2, TIMM8A, TMBIM6, TMED3, TMEM143, TMSB4X, TRIQK, TSPO, TUBAL3, TXN2, UCHL3, UPF3A, UPK1B, UPK3BL2, ZDHHC17, ZDHHC3
Column: 13062_2024_540_MOESM1_ESM.xlsx-Suppl_Table_1-Unnamed_1

Genes (8): CCNB1, CDK1, FOXM1, GAPDH, H1-5, IVL, SPINK5, TGM1
Column: 13062_2024_540_MOESM3_ESM.docx-2-Gene

Paper: PMC11472434
